Paper: PMC11628666
Source: Rummagene, which extracts columns of genes from supplementary tables. Genes are given as human symbols even where the study used another organism, and not in the table's order.

Column: MEC-33-e17236-s001.xlsx-Table_S5-Unnamed_2
Genes (14): AK6, DMGDH, DMRT3, DOCK8, FRMPD1, GCNT4, GFM2, GLIS3, HEXB, MAP1B, PAX5, PTGR1, SLCO4C1, TDRD7

Column: MEC-33-e17236-s001.xlsx-Table_S9-GeneName
Genes (29): ACAA2, ACSF3, ARL3, CIMIP1, COX11, CYP20A1, GFM2, GPLD1, HEXB, HSPBAP1, KXD1, KYAT3, LDB1, ME2, MFAP1, PLAT, PPP2R2C, PRPF40A, PSTK, PTRH1, RAD18, RANBP1, RPS9, SLC13A5, SORCS3, TSHB, USP39, WDR24, ZUP1

Column: MEC-33-e17236-s001.xlsx-Table_S10-ALT_ID
Genes (44): ALX3, BARX2, CREB3L4, CREM, CTCF, FOS, GMEB2, HESX1, HNF4A, HNF4G, IRF3, IRF5, ISX, JUN, JUND, KLF15, MEF2D, MEOX2, MYCN, NKX6-1, NKX6-2, PATZ1, PBX1, POU1F1, POU5F1, PRRX1, RAX, RREB1, SMAD5, SP9, TBX5, TCF7, TFAP2C, THRA, TLX2, YY2, ZBTB14, ZFP42, ZIM3, ZKSCAN5, ZNF257, ZNF454, ZNF610, ZNF93
